Paper: PMC6006500
Gene lists read by software from the paper's tables and supplementary files (Rummagene). Names were converted to human gene symbols, whatever the organism studied; row order is not kept.

Column: ol-16-01-0113.nxml--Gene_symbol
Caption: using the class comparison tool of the BRB Array Tools software, with default parameters (**Table V**)  List of 13 differentially expressed genes between Group A and Group B HCC cellsERBB3VIL1THRBPLD1PRKAA2EPS8HBEGFPRR5LPRKACBTGFB1RPS6KA2COL1A1EFEMP1
Genes (13): COL1A1, EFEMP1, EPS8, ERBB3, HBEGF, PLD1, PRKAA2, PRKACB, PRR5L, RPS6KA2, TGFB1, THRB, VIL1
